Paper: PMC9619353 (part 1 of 2)
Gene lists read by software from the paper's tables and supplementary files (Rummagene). Names were converted to human gene symbols, whatever the organism studied; row order is not kept.

Column: mmc9.xlsx-Annotation-original_id
Caption: Supplementary Table 9Gene ontologies of wave ARGs in quick aging group
Genes (175): ABTB1, ACOX3, ADIPOR2, ADTRP, AEN, AKIP1, AMIGO1, ANAPC11, AQP3, ARL16, ARMC1, ASNS, ATP5MC2, ATP5PB, BAIAP2, BAZ1A, BCL2L12, BMX, BRK1, C5orf63, C8orf58, C8orf76, CALM3, CD36, CDC42, CDC73, CEP95, CHST15, CLHC1, COLEC11, COMT, COX5A, CPT1A, CSNK1G1, CYB5R3, CYBA, DDX41, DENND2D, DFFA, DPY19L4, DROSHA, DUSP12, DUSP22, DVL1, EEF1B2, EEF2, EIF4A2, ELK4, EPB41L2, ETV6, FAIM, FLII, FOXN3, GGA2, GNAI2, GRAMD2B, GRIP1, GSE1, GTF3C6, H2BC21, HMGA2, HMGN1, HNRNPA3, HSBP1L1, ICMT, ISCU, JUND, KLHL20, LDHB, LDLRAP1, LGALS1, LITAF, LMO2, MDGA1, MFNG, MIIP, MRPL14, MRPL20, MRPL33, MRPL36, MT-CO3, MT-ND1, MTA2, MTBP, MXD1, MYG1, MYL6, MZT1, NAA20, NBN, NDUFA1, NDUFB5, NECTIN1, NELL2, NEMF, NKG7, NLRC3, NSRP1, NUCB2, ORMDL3, OST4, OTUD1, PCDH11X, PFDN5, PGAM1, PHF12, PIK3IP1, PLA2G7, PLAA, PLP2, POLR2D, PPP1R12A, PSAP, PUDP, PUM1, R3HDM4, RAB27A, RB1CC1, RDH14, RELB, RGCC, RHEX, RHOG, RPL10A, RPL13A, RPL18A, RPL19, RPL3, RPL30, RPL37A, RPL38, RPL6, RPLP0, RPLP1, RPS13, RPS2, RPS20, RPS23, RPS27A, RPS3A, RPS7, RPSA, S100A6, SAMHD1, SCAND1, SDHAF4, SH2B3, SH3GL3, SLF2, SMARCAD1, SMURF1, SNU13, SOX13, SPARC, SPCS1, SPIN1, SRRM2, STX18, TFB2M, THYN1, TLE3, TMOD2, TRIB3, TRIR, TTLL4, UBB, UBC, VASP, XPOT, YEATS2, ZNF140, ZNF524, ZNF609, ZNF706, ZZZ3

Column: mmc3.xlsx-Annotation-original_id; mmc3.xlsx-Annotation-Gene_Symbol
Caption: Supplementary Table 3Gene ontologies of linear ARGs
Genes (278): ABCA7, ABLIM1, ACTR2, ADGRG1, ADGRG3, ALKBH7, ALPL, ANXA1, APBB1IP, APOO, ARFGAP3, ARHGAP30, ATP5MK, ATP6V0E1, B4GALT5, BACH2, BAZ2B, BIN3, C16orf54, C5AR1, C9orf72, CALM3, CAMK4, CAP1, CAPN2, CAPNS1, CASC3, CCND3, CCNY, CD164, CD2, CDC25B, CDC37, CEACAM3, CEBPB, CFLAR, CHCHD2, CLEC2B, CNBP, COPS9, COTL1, COX4I1, COXFA4, CREBBP, CSPP1, CST7, CTSC, CTSS, CXCL8, CXCR2, CYBA, DCP2, DDX60L, DEF6, DGKA, DNAJA1, DYNC2I1, DYNLL1, DYRK1A, DYSF, EEF1A1, EEF1B2, EEF2, EFHD2, EIF5AL1, EIF5B, EPS15L1, FAM120A, FCHSD2, FGFBP2, FIS1, FKBP5, FLNA, FMNL1, FUS, GNAI2, GNB2, GNG11, GPRIN3, GYPC, GZMA, H2AZ2, H3-3A, HACD4, HCK, HNRNPM, HOPX, HSBP1, IER5, IL6ST, IL7R, ILF3, IRF1, ITM2B, KLF6, KLHL24, KLRD1, LAMTOR4, LEF1, LEPROTL1, LGALS1, LIMS1, LITAF, LSP1, LY86, LYN, MAN1A1, MAP1LC3B, MARCKS, MARCKSL1, MBD2, MBOAT2, MECOM, MGAT4A, MIDN, MLF2, MSL1, MT1E, MYADM, MYL12B, MYL6, MYLIP, MZT2B, NBN, NCOA4, NCOR2, NDFIP1, NDUFB10, NDUFS6, NELL2, NFAM1, NHERF1, NKG7, NOP53, NOSIP, OSTF1, PABPC1, PABPC4, PAFAH1B2, PBXIP1, PDE3B, PER1, PF4, PFN1, PGGHG, PGGT1B, PGK1, PIAS1, PIK3IP1, PILRA, PIM3, PLAC8, PLAUR, PLEK, PNRC1, POU2F2, PPBP, PPM1B, PPP3CA, PPP4R3B, PQBP1, PRF1, PRKCA, PRMT2, PSME1, PTPRJ, R3HDM4, RAB11A, RACK1, RALB, RASA1, RASGRP1, RBBP6, RBM26, RC3H1, REL, RFX7, RGS18, RHOA, RHOC, RNF141, RNF144B, RPL11, RPL12, RPL13, RPL14, RPL18, RPL19, RPL22, RPL27A, RPL28, RPL31, RPL34, RPL36, RPL37, RPL37A, RPL4, RPL8, RPL9, RPLP0, RPLP2, RPN2, RPS11, RPS13, RPS14, RPS15, RPS15A, RPS19, RPS2, RPS20, RPS21, RPS24, RPS27, RPS27A, RPS29, RPS3, RPS4Y1, RPS5, RPS6, RPS8, RTN4, S100A10, S100A4, S100A6, S100A9, S100P, SARAF, SCAPER, SDCBP, SERBP1, SERINC3, SF3B6, SH3BGRL3, SH3GLB1, SKAP2, SLC38A1, SMAP2, SMARCC1, SOD1, SOD2, SORL1, SPCS1, SPTLC2, SRGN, ST6GALNAC3, STARD7, STEAP1B, STOM, STX11, TAF7, TAGLN2, TCF7, TCF7L2, TGFBR3, TGOLN2, TLE4, TMEM154, TMSB4X, TOMM7, TPM3, TPT1, TSC22D3, TSHZ2, TUBA1A, TXNIP, TXNL1, UBE2D1, UBE2D3, UBE2G1, UPP1, UVRAG, UXT, VIM, YPEL5, YWHAQ, ZEB1, ZFP36L2, ZNF148

Column: mmc5.csv--Unnamed_0
Caption: Supplementary Table 5Feature importance of the ensemble model inferred by autogluon
Genes (940): AAGAB, AANAT, AAR2, ABCA7, ABCC1, ABCC3, ABI3, ABLIM1, ABTB3, ACOX3, ACSS1, ACTR2, ACVR1B, ADAM19, ADCK1, ADGRG1, ADGRG3, ADHFE1, AFG2B, AGO1, AGO4, AGPAT5, AKIRIN1, AKR1B1, ALKBH4, ALKBH7, ALPL, ANKMY1, ANKRD18A, ANKRD36B, ANKRD37, ANKRD40, ANKRD9, ANKS1A, ANXA1, ANXA3, AP3S1, APBA1, APBB1IP, APOO, AREG, ARFGAP3, ARHGAP30, ARHGEF37, ARPC5L, ARRB1, ASCC1, ASCL2, ASTE1, ASXL2, ATAD3A, ATG10, ATP1B1, ATP1B3, ATP5MK, ATP5PF, ATP6V0E1, ATP8B2, AURKA, B4GALT5, B4GALT7, BACE2, BACH2, BAZ2B, BCL10, BCLAF1P2, BCORL1, BEX4, BFSP2, BIK, BIN3, BNIP2, BRD9, C11orf21, C12orf42, C12orf75, C14orf119, C16orf54, C1QTNF7, C1RL, C2orf81, C5AR1, C5orf24, C9orf72, CA2, CABP4, CALM3, CAMK4, CAMKMT, CAP1, CAPN2, CAPN5, CAPN7, CAPNS1, CAPS, CASC3, CAT, CBL, CCDC106, CCDC117, CCDC17, CCDC25, CCDC34, CCDC71, CCND3, CCNY, CCNYL1, CCR7, CCSAP, CCT2, CD164, CD19, CD2, CD24, CD244, CD3E, CD79A, CD86, CD9, CDC25B, CDC37, CDC42EP4, CDCA4, CDCA7L, CDK17, CDK2AP2, CDPF1, CEACAM3, CEBPB, CEBPE, CEMIP, CENPE, CENPO, CEP128, CEP135, CEP78, CFAP20, CFLAR, CHCHD2, CHD8, CHMP1A, CHMP7, CHN2, CHTF8, CLDN15, CLEC18A, CLEC1B, CLEC2B, CLEC4C, CLEC4G, CLHC1, CNBP, CNRIP1, COL13A1, COL4A2, COL7A1, COLGALT2, COPS3, COPS9, CORO2B, COTL1, COX4I1, COXFA4, CPNE2, CR1, CREB3L4, CREBBP, CREBL2, CRELD1, CROT, CRYGS, CSPP1, CST7, CTBP2, CTNND2, CTSC, CTSG, CTSS, CTTN, CTU2, CUL4B, CXCL8, CXCR2, CYB561D1, CYBA, CYBC1, CYSLTR2, DCP1B, DCP2, DCTN2, DDX20, DDX54, DDX60L, DEF6, DENR, DEPDC1B, DGKA, DGKH, DGKZ, DGLUCY, DHFR2, DHX36, DLG3, DLGAP3, DMXL1, DNAJA1, DNAJC17, DNAJC19, DNAJC6, DNAL1, DNMBP, DOK2, DPEP3, DPY19L2, DPY19L3, DPYSL2, DTHD1, DTX3L, DTYMK, DUSP3, DYNC2I1, DYNLL1, DYRK1A, DYSF, EEF1A1, EEF1B2, EEF2, EEIG1, EFHD2, EIF1AY, EIF5AL1, EIF5B, EIPR1, ELMO3, EMC4, EMC7, ENDOD1, ENGASE, ENKD1, ENOPH1, ENTPD5, EPAS1, EPB41L2, EPB41L3, EPHX2, EPN1, EPS15L1, ERP27, ETHE1, EXOC8, EXOSC1, FAM120A, FAM167A, FAM168A, FAM193A, FAM53A, FAM78A, FANCA, FANCD2, FBP1, FBXL18, FBXO41, FBXW8, FCHO2, FCHSD2, FEM1B, FERMT3, FGFBP2, FGFR1OP2, FHIP1A, FICD, FIS1, FKBP1C, FKBP5, FLNA, FLNB, FMNL1, FN1, FRMD4A, FRMD8, FUS, FXYD5, FZR1, GADD45GIP1, GAREM2, GAS2L3, GASK1B, GCC1, GEMIN4, GLB1L2, GLI1, GNAI2, GNB2, GNG11, GNPTG, GOLGA2, GOLGA7, GOLPH3, GOPC, GP9, GPA33, GPM6B, GPR3, GPRIN3, GRAMD1C, GRIA1, GTPBP2, GYPC, GZMA, H2AZ2, H2BC5, H3-3A, HACD4, HADH, HBS1L, HCK, HDHD5, HEBP1, HECTD4, HIP1, HMGCL, HMGN2, HMGN5, HNRNPH2, HNRNPM, HOOK3, HOPX, HPCAL4, HS6ST3, HSBP1, HSPA12B, HSPA13, HSPA4, HSPB8, ICA1L, ICAM2, ICOS, IDH3A, IDI1, IER5, IFNGR2, IFT74, IGFBP3, IL27, IL6ST, IL7R, ILF3, IMPDH2, INTS8, IQCE, IRF1, ISG20L2, ITGB5, ITM2B, ITPKB, ITPKC, ITPRIPL1, JADE1, JUP, KATNA1, KCNN4, KCTD10, KCTD18, KCTD5, KIF13B, KIF20B, KIFC3, KLF6, KLHL24, KLHL36, KLRD1, KLRF1, KLRG1, KMT5A, KRABD3, KRT18, LAMA5, LAMTOR3, LAMTOR4, LAS1L, LCMT2, LDAF1, LDLR, LDLRAP1, LEF1, LEPROTL1, LGALS1, LGALS8, LIMS1, LIN52, LITAF, LMNA, LMNB2, LMO2, LMO7, LOXL1, LPAR3, LRP2, LRP8, LRRC37A3, LRRC37B, LRRK1, LSM4, LSP1, LTAP1, LTBP2, LTK, LUC7L, LY86, LYN, LYRM1, MAF, MAN1A1, MANBAL, MAP1LC3B, MAP7D2, MARCKS, MARCKSL1, MARK4, MBD2, MBOAT2, MECOM, MED1, MED18, MEIS1, MFNG, MFSD2A, MGAT4A, MGAT4C, MGLL, MGST1, MGST3, MIA3, MID1, MIDN, MIF4GD, MIMS1, MINPP1, MISO1, MLF2, MLKL, MMD, MMGT1, MOB4, MORC3, MPO, MRPL1, MRPL14, MRPS18C, MRPS5, MSL1, MSRB3, MT1E, MTA2, MTF1, MTFR1, MTRF1L, MTURN, MXRA7, MYADM, MYG1, MYL12B, MYL6, MYLIP, MZB1, MZT2B, NAA25, NAA35, NAA40, NACC1, NAE1, NAIF1, NAT9, NBN, NCAM1, NCOA4, NCOA6, NCOR2, NDFIP1, NDRG1, NDUFA12, NDUFA8, NDUFB10, NDUFB6, NDUFS3, NDUFS6, NDUFS8, NEFL, NELL2, NEO1, NET1, NFAM1, NFATC1, NHERF1, NIBAN3, NIPAL3, NIPSNAP3B, NKG7, NLGN4Y, NMNAT2, NMUR1, NOL9, NOP53, NOSIP, NQO2, NR3C2, NRCAM, NT5E, NTNG1, NTPCR, NUCB2, NUDT1, NUDT15, OARD1, OCEL1, OCIAD2, OGDH, OPA3, ORM1, OSGEP, OSM, OSTF1, OXLD1, P2RY2, PABPC1, PABPC3, PABPC4, PACS2, PAFAH1B2, PAPPA, PARPBP, PASK, PAXBP1, PBXIP1, PCED1A, PDE3B, PDE4DIP, PDGFRB, PDZD11, PER1, PEX39, PF4, PFDN1, PFN1, PGGHG, PGGT1B, PGK1, PHETA1, PHF14, PHF2, PIAS1, PIEZO1, PIGT, PIGX, PIK3CB, PIK3IP1, PILRA, PIM3, PISD, PKIG, PLAC8, PLAG1, PLAUR, PLEK, PLEKHF1, PLIN5, PMVK, PNRC1, POLD2, POLR1E, POLR2M, POP4, PORCN, POU2F2, PPBP, PPFIBP2, PPM1B, PPM1G, PPP1R14C, PPP3CA, PPP4R3B, PPP6R2, PQBP1, PRDM4, PRF1, PRKAR2B, PRKCA, PRKD2, PRMT2, PRMT3, PRR7, PRSS23, PRTFDC1, PRXL2A, PSKH1, PSME1, PTCD3, PTGDR, PTGS2, PTPRJ, QTRT1, R3HDM4, RAB11A, RAB21, RAB29, RAB4A, RACK1, RALB, RAMP1, RANBP2, RAP1GAP, RAP2A, RASA1, RASGEF1A, RASGRP1, RBBP6, RBM26, RBM44, RBPMS2, RC3H1, RCAN3, RCBTB2, REL, RETREG1, RETREG3, RFTN1, RFX7, RGS18, RHOA, RHOC, RHPN1, RNASE2, RNASEH1, RNF121, RNF141, RNF144B, RNF150, RNF175, ROR1, RPA3, RPL11, RPL12, RPL14, RPL18, RPL19, RPL22, RPL23A, RPL27A, RPL28, RPL36, RPL37, RPL37A, RPL4, RPL8, RPL9, RPLP0, RPN2, RPP30, RPS13, RPS15, RPS15A, RPS19, RPS2, RPS20, RPS21, RPS24, RPS27, RPS27A, RPS3, RPS4Y1, RPS5, RPS6KB1, RPS8, RPUSD1, RRAGC, RTL8A, RTN4, RTTN, RUFY2, RUNDC3B, RWDD2A, S100A10, S100A4, S100A6, S100P, SARAF, SASH3, SBK1, SCAMP5, SCAPER, SCCPDH, SCP2, SCYL1, SDCBP, SDCBP2, SEC13, SEC22C, SEC24A, SEC31A, SELENOI, SEMA3B, SENP1, SENP2, SERBP1, SERINC3, SESN1, SETD3, SF3A3, SF3B2, SF3B6, SGCB, SGCD, SH2D2A, SH3BGRL2, SH3BGRL3, SH3GLB1, SHARPIN, SHPRH, SHROOM3, SIRPG, SKAP2, SLA2, SLAMF7, SLC12A2, SLC12A4, SLC19A2, SLC20A2, SLC25A12, SLC25A20, SLC25A24, SLC25A40, SLC30A8, SLC35D1, SLC38A1, SLC45A3, SLC50A1, SLC5A6, SMAD5, SMAD7, SMAP2, SMARCC1, SMC6, SNAPC4, SNRPN, SNX20, SNX9, SOD1, SOD2, SORL1, SOX5, SPCS1, SPDYE3, SPEG, SPESP1, SPPL2B, SPTLC2, SREBF1, SSRP1, SSX2IP, ST14, ST3GAL4, ST6GALNAC3, STAMBPL1, STARD7, STARD8, STEAP1B, STOM, STX11, STX8, STXBP4, SUSD3, SWSAP1, SWT1, SYT11, SYT2, TAB3, TAF12, TAF5, TAF7, TAGLN2, TASOR, TATDN3, TBXA2R, TCAIM, TCEANC2, TCF7, TCF7L2, TCP1, TEPSIN, TERF1, TES, TESC, TESPA1, TFDP2, TFR2, TGFBR3, TGOLN2, THBS4, THOC6, TIGIT, TLE4, TLR1, TLR3, TMED3, TMED9, TMEM120A, TMEM129, TMEM154, TMEM156, TMEM185A, TMEM238, TMEM263, TMEM40, TMEM51, TMIGD2, TMIGD3, TNFRSF13B, TNFRSF13C, TNFSF8, TNNT3, TNS3, TOMM7, TOMM70, TPGS1, TPM3, TRABD2A, TRAF6, TRAM2, TREML2, TRMT61B, TRPC3, TSC22D3, TSHZ2, TSPAN32, TSR2, TST, TTC13, TTC39B, TTF2, TTLL4, TUB, TUBA1A, TUBB2A, TVP23B, TXNDC11, TXNIP, TXNL1, TXNRD2, TYMP, TYW2, UBAP2L, UBASH3A, UBE2D1, UBE2D3, UBE2E3, UBE2G1, UBE3A, UBLCP1, UBXN11, UBXN7, UGT8, ULK3, UPP1, USP10, USP12, USP22, USP37, USP40, USPL1, UTP15, UVRAG, UXT, VEGFB, VIM, VIPR1, VKORC1L1, WARS2, WBP4, WDR3, WDR5B, WDR89, WNK2, XPC, XPO4, YPEL5, YWHAH, YWHAQ, ZBED5, ZBTB10, ZBTB16, ZBTB38, ZBTB42, ZC3H12B, ZDHHC1, ZEB1, ZFP2, ZFP3, ZFP36L2, ZFP92, ZFPM1, ZFR2, ZFY, ZMIZ2, ZNF107, ZNF14, ZNF148, ZNF155, ZNF185, ZNF263, ZNF264, ZNF268, ZNF276, ZNF28, ZNF324, ZNF345, ZNF358, ZNF396, ZNF41, ZNF438, ZNF512B, ZNF518A, ZNF524, ZNF528, ZNF554, ZNF562, ZNF563, ZNF582, ZNF589, ZNF599, ZNF641, ZNF704, ZNF75A, ZNF782, ZNF793, ZNF83, ZNF84, ZNG1E, ZNRF3, ZRANB1, ZXDA

Column: mmc8.xlsx-Annotation-original_id
Caption: Supplementary Table 8Gene ontologies of linear and wave ARGs in comparison
Genes (1694): AAGAB, AANAT, AAR2, ABCA7, ABCC1, ABCC3, ABHD2, ABI3, ABLIM1, ABTB1, ABTB3, ACAD9, ACAP1, ACAP2, ACOX3, ACRBP, ACSL1, ACSS1, ACTB, ACTR2, ACTR3, ACVR1, ACVR1B, ACYP1, ADAM17, ADAM19, ADAM9, ADCK1, ADCY4, ADGRA3, ADGRE5, ADGRG1, ADGRG3, ADH5, ADHFE1, ADIPOR2, AFG2B, AGO1, AGO4, AGPAT5, AIRIM, AK5, AKAP19, AKIRIN1, AKR1B1, ALAS2, ALDH9A1, ALG5, ALKBH4, ALKBH7, ALKBH8, ALPK3, ALPL, AMIGO2, ANAPC11, ANKLE2, ANKMY1, ANKRD18A, ANKRD33B, ANKRD36B, ANKRD37, ANKRD40, ANKRD9, ANKS1A, ANKZF1, ANO10, ANXA1, ANXA3, AP3S1, APBA1, APBA3, APBB1IP, APBB3, APCDD1, APOO, AREG, AREL1, ARFGAP3, ARHGAP30, ARHGEF2, ARHGEF37, ARL13B, ARL15, ARL4C, ARL5B, ARMC5, ARPC5L, ARRB1, ASB3, ASCC1, ASCL2, ASTE1, ASXL2, ATAD2B, ATAD3A, ATF6, ATG10, ATG4B, ATMIN, ATOSB, ATP11A, ATP1B1, ATP1B3, ATP2C2, ATP5MK, ATP5PF, ATP6V0A1, ATP6V0E1, ATP6V1E1, ATP8A1, ATP8B2, ATXN10, AURKA, AXIN1, B4GALT5, B4GALT7, BACE2, BACH1, BACH2, BAG1, BANP, BASP1, BATF3, BAZ1A, BAZ2B, BCL10, BCL2L13, BCLAF1P2, BCORL1, BEX1, BEX4, BFSP2, BIK, BIN2, BIN3, BNIP2, BRD7, BRD9, BRMS1, BTF3, BTNL8, BUB3, BUD31, C11orf21, C12orf42, C12orf75, C14orf119, C15orf61, C16orf54, C1QB, C1QTNF7, C1RL, C2CD5, C2orf81, C5AR1, C5orf24, C5orf63, C9orf153, C9orf72, CA1, CA2, CABP4, CACYBP, CALM1, CALM3, CALU, CAMK4, CAMKMT, CAP1, CAPN2, CAPN5, CAPN7, CAPNS1, CAPS, CASC3, CASK, CAT, CATSPERD, CBL, CBR4, CCDC102B, CCDC106, CCDC117, CCDC12, CCDC13, CCDC142, CCDC15, CCDC17, CCDC25, CCDC34, CCDC50, CCDC71, CCDC88C, CCND3, CCNG1, CCNY, CCNYL1, CCR2, CCR7, CCSAP, CCT2, CD164, CD19, CD2, CD24, CD244, CD33, CD3D, CD3E, CD4, CD44, CD47, CD69, CD74, CD79A, CD80, CD81, CD86, CD9, CD96, CDC25B, CDC34, CDC37, CDC42EP4, CDCA4, CDCA7L, CDK15, CDK17, CDK2AP2, CDK6, CDPF1, CDS2, CEACAM3, CEBPB, CEBPE, CEBPG, CEMIP, CENPE, CENPO, CENPW, CEP120, CEP128, CEP135, CEP78, CEP95, CERS6, CFAP20, CFAP97, CFLAR, CGAS, CGRRF1, CHCHD1, CHCHD2, CHD4, CHD8, CHMP1A, CHMP3, CHMP7, CHN2, CHP1, CHST15, CHTF8, CITED2, CKAP4, CLDN15, CLEC18A, CLEC18B, CLEC1B, CLEC2B, CLEC4C, CLEC4G, CLHC1, CLIC4, CLTRN, CLU, CMTM2, CMTM3, CNBP, CNRIP1, COASY, COG3, COL13A1, COL4A2, COL7A1, COLGALT2, COPS3, COPS4, COPS9, COQ10A, COQ4, COQ7, CORO2B, COTL1, COX19, COX4I1, COX5A, COX7C, COXFA4, CPNE2, CPOX, CPT1A, CR1, CREB3L4, CREBBP, CREBL2, CRELD1, CRISPLD2, CROT, CRYGS, CSF3R, CSNK1A1L, CSPP1, CST7, CSTA, CTBP2, CTNND2, CTSC, CTSG, CTSS, CTTN, CTU2, CUL4B, CUX2, CXCL1, CXCL8, CXCR2, CYB561D1, CYB5R4, CYBA, CYBC1, CYP20A1, CYSLTR2, CYTH4, DAP3, DARS1, DCAF17, DCK, DCP1A, DCP1B, DCP2, DCTD, DCTN2, DCXR, DDX20, DDX54, DDX56, DDX60L, DEF6, DENND1A, DENND1B, DENND5A, DENR, DEPDC1B, DGKA, DGKH, DGKZ, DGLUCY, DHFR2, DHX36, DKK3, DLG3, DLGAP3, DMXL1, DNAAF1, DNAH14, DNAH9, DNAJA1, DNAJC15, DNAJC17, DNAJC19, DNAJC2, DNAJC6, DNAJC8, DNAL1, DNM1L, DNMBP, DOCK10, DOK2, DPEP3, DPH5, DPY19L2, DPY19L3, DPYSL2, DPYSL5, DRC7, DROSHA, DSN1, DTHD1, DTX3L, DTYMK, DUSP3, DVL1, DYNC2I1, DYNC2LI1, DYNLL1, DYRK1A, DYRK2, DYSF, DYTN, E2F4, EEF1A1, EEF1B2, EEF2, EEFSEC, EEIG1, EFCAB14, EFHD2, EHD1, EIF1AY, EIF2B2, EIF3G, EIF4A2, EIF5AL1, EIF5B, EIPR1, ELK4, ELMO3, EMC4, EMC7, ENDOD1, ENGASE, ENKD1, ENO3, ENOPH1, ENTPD1, ENTPD4, ENTPD5, ENTPD6, EPAS1, EPB41L2, EPB41L3, EPC1, EPHA1, EPHA4, EPHX2, EPN1, EPRS1, EPS15L1, ERAL1, ERCC2, ERCC3, ERG, ERP27, ESD, ETHE1, ETS1, ETV6, EXOC1, EXOC8, EXOSC1, EZH1, EZR, FAIM, FAM114A1, FAM120A, FAM120B, FAM167A, FAM168A, FAM174B, FAM177B, FAM184B, FAM193A, FAM209B, FAM20B, FAM3A, FAM53A, FAM78A, FAM81B, FANCA, FANCD2, FBP1, FBXL18, FBXL4, FBXO41, FBXW8, FCER1A, FCHO2, FCHSD2, FCMR, FCRL2, FCRL6, FEM1B, FERMT3, FGF13, FGFBP2, FGFR1OP2, FHIP1A, FIBP, FICD, FILIP1, FIS1, FKBP1C, FKBP5, FKBP8, FLNA, FLNB, FMNL1, FN1, FN3KRP, FOXP4, FPR1, FRMD4A, FRMD8, FUS, FXN, FXYD5, FYN, FYTTD1, FZR1, G6PD, GADD45B, GADD45GIP1, GANAB, GAR1, GAREM2, GAS2, GAS2L3, GAS6, GASK1B, GCC1, GCN1, GDI2, GEMIN4, GFM1, GFOD2, GLB1L2, GLI1, GLT1D1, GLUL, GMEB1, GMPR, GNAI2, GNB2, GNG11, GNPTG, GOLGA2, GOLGA7, GOLPH3, GOLPH3L, GOPC, GP9, GPA33, GPM6B, GPR3, GPRIN3, GRAMD1C, GRB14, GRIA1, GRK3, GSDMB, GSE1, GSR, GTF2F2, GTF3A, GTF3C3, GTF3C6, GTPBP2, GUK1, GYPC, GZMA, H2AZ2, H2BC21, H2BC5, H3-3A, HACD4, HACL2, HADH, HBA1, HBQ1, HBS1L, HCK, HDAC10, HDAC6, HDAC8, HDDC2, HDHD2, HDHD5, HEATR4, HEBP1, HECTD1, HECTD4, HEMK1, HERPUD2, HEXB, HINT1, HIP1, HLA-A, HMGCL, HMGN1, HMGN2, HMGN3, HMGN4, HMGN5, HMGXB4, HNRNPDL, HNRNPH2, HNRNPM, HOMER1, HOOK3, HOPX, HPCAL4, HS1BP3, HS6ST3, HSBP1, HSP90B1, HSPA12B, HSPA13, HSPA4, HSPA5, HSPB8, HYAL1, ICA1L, ICAM1, ICAM2, ICE2, ICOS, IDH3A, IDI1, IER5, IFNGR2, IFT74, IGF2R, IGFBP3, IL17RB, IL17REL, IL1RN, IL27, IL2RB, IL2RG, IL6ST, IL7R, ILF3, IMPDH2, ING5, INTS8, INVS, IQCE, IQGAP1, IRF1, ISCU, ISG20L2, ITGA2B, ITGB5, ITM2B, ITPKB, ITPKC, ITPRIPL1, JADE1, JAKMIP1, JAM3, JPH4, JUP, KANSL2, KATNA1, KCMF1, KCNIP4, KCNJ15, KCNK6, KCNN4, KCNQ1, KCNQ5, KCTD10, KCTD18, KCTD5, KCTD6, KDM3A, KIAA2013, KIF13B, KIF20B, KIFC3, KLF12, KLF6, KLHDC8B, KLHL23, KLHL24, KLHL36, KLHL8, KLRB1, KLRD1, KLRF1, KLRG1, KMT5A, KNL1, KPNA2, KPNA3, KRABD3, KRT18, KTN1, LAGE3, LAMA5, LAMTOR2, LAMTOR3, LAMTOR4, LAS1L, LCK, LCMT2, LCP2, LDAF1, LDHB, LDLR, LDLRAP1, LEF1, LEPROTL1, LGALS1, LGALS2, LGALS8, LILRB2, LIMD2, LIMK2, LIMS1, LIN52, LITAF, LMNA, LMNB1, LMNB2, LMO2, LMO7, LOXL1, LPAR3, LPXN, LRP2, LRP8, LRRC32, LRRC37A3, LRRC37B, LRRC45, LRRC47, LRRK1, LSM1, LSM4, LSM6, LSP1, LTA4H, LTAP1, LTBP2, LTK, LUC7L, LY86, LYAR, LYN, LYRM1, LYZ, LZTFL1, MAF, MAN1A1, MAN2A2, MANBAL, MAP1LC3B, MAP3K12, MAP3K2, MAP4K4, MAP7D2, MARCKS, MARCKSL1, MARK4, MBD2, MBLAC2, MBNL1, MBOAT2, MCCC2, MCF2, MCF2L2, MCTP2, MCTS1, MDFIC, MDN1, MEA1, MECOM, MED1, MED18, MED4, MEF2D, MEGF9, MEIS1, MFNG, MFSD2A, MGAT4A, MGAT4C, MGLL, MGST1, MGST3, MIA3, MICU3, MID1, MIDN, MIF4GD, MIMS1, MIMS2, MINPP1, MISO1, MLF1, MLF2, MLKL, MMD, MMGT1, MMP25, MMP8, MMRN1, MOB4, MOK, MORC3, MOSMO, MOSPD2, MPO, MPV17L2, MRPL1, MRPL14, MRPL24, MRPL57, MRPL58, MRPS15, MRPS18C, MRPS33, MRPS5, MRPS9, MSL1, MSRB3, MT-ATP6, MT-CO1, MT-CO2, MT-CO3, MT-CYB, MT-ND2, MT-ND3, MT-ND5, MT-ND6, MT1E, MTA2, MTF1, MTFR1, MTM1, MTMR1, MTRF1L, MTURN, MTX2, MXD1, MXRA7, MYADM, MYBPH, MYG1, MYL12B, MYL6, MYLIP, MYO1F, MYO9B, MYT1L, MZB1, MZT2B, NAA20, NAA25, NAA35, NAA40, NACA, NACC1, NAE1, NAIF1, NAMPT, NARF, NAT9, NBN, NCALD, NCAM1, NCAPG2, NCF1, NCF4, NCOA4, NCOA6, NCOR2, NDFIP1, NDRG1, NDUFA12, NDUFA8, NDUFB10, NDUFB5, NDUFB6, NDUFS3, NDUFS6, NDUFS8, NECAB2, NEDD4, NEFL, NELL2, NEMP1, NEO1, NET1, NFAM1, NFAT5, NFATC1, NFIB, NFYC, NHERF1, NIBAN1, NIBAN2, NIBAN3, NIPAL3, NIPSNAP3B, NISCH, NIT2, NKG7, NLGN4Y, NLRP3, NMB, NME3, NMNAT2, NMUR1, NOL9, NOP2, NOP53, NOSIP, NPM1, NPTXR, NQO1, NQO2, NR3C2, NRCAM, NRGN, NRL, NSMCE4A, NT5C2, NT5E, NTNG1, NTPCR, NTRK2, NUCB2, NUCKS1, NUDT1, NUDT15, NUDT19, NUMB, NUP160, NUP205, NUP35, NUP98, NXT2, OARD1, OBI1, OBSCN, OCEL1, OCIAD2, ODF2L, OFD1, OGDH, OPA3, ORM1, ORM2, OSGEP, OSM, OSTF1, OTUD3, OXA1L, OXLD1, P2RX7, P2RY2, PABPC1, PABPC3, PABPC4, PACRG, PACS2, PACSIN2, PADI2, PAFAH1B2, PAK1IP1, PANK2, PAPPA, PARP2, PARP9, PARPBP, PASK, PAXBP1, PBXIP1, PCBP3, PCED1A, PCSK5, PDAP1, PDCD10, PDCD2, PDE3B, PDE4DIP, PDGFRB, PDK3, PDK4, PDZD11, PEBP1, PELI1, PER1, PEX16, PEX26, PEX39, PF4, PFDN1, PFDN5, PFN1, PGBD2, PGGHG, PGGT1B, PGK1, PGM2L1, PGRMC2, PHETA1, PHF14, PHF2, PHF20L1, PHF21A, PHYH, PIAS1, PICALM, PIEZO1, PIGT, PIGX, PIK3CB, PIK3IP1, PILRA, PIM3, PIP5K1A, PISD, PKIG, PLAAT4, PLAC8, PLAC9, PLAG1, PLAGL1, PLAUR, PLCD3, PLCXD2, PLEK, PLEKHA5, PLEKHF1, PLIN5, PLXNA4, PLXNC1, PMFBP1, PMPCB, PMVK, PNRC1, POGLUT3, POLD2, POLK, POLR1E, POLR2K, POLR2M, POLR3GL, POMGNT1, POMGNT2, POP4, PORCN, POU2F2, PPBP, PPFIBP2, PPIA, PPM1B, PPM1F, PPM1G, PPP1R14C, PPP2CB, PPP3CA, PPP4R2, PPP4R3B, PPP6R2, PQBP1, PRAP1, PRDM4, PRF1, PRKACA, PRKAR2A, PRKAR2B, PRKCA, PRKCZ, PRKD2, PRKN, PRMT2, PRMT3, PRNP, PRPF4, PRR14L, PRR7, PRRG4, PRSS23, PRTFDC1, PRXL2A, PSKH1, PSMB4, PSMC2, PSMD14, PSME1, PTAFR, PTCD3, PTCH1, PTER, PTGDR, PTGS2, PTK6, PTPN4, PTPN7, PTPRJ, PYCARD, PYROXD1, QPRT, QTRT1, R3HDM4, RAB11A, RAB21, RAB29, RAB4A, RACK1, RAF1, RALB, RALGPS2, RAMP1, RANBP2, RANGAP1, RAP1B, RAP1GAP, RAP2A, RASA1, RASGEF1A, RASGRP1, RASSF2, RB1CC1, RBBP6, RBM26, RBM44, RBM47, RBPMS2, RC3H1, RCAN3, RCBTB2, RDH14, REL, RELA, RELB, RELT, RETREG1, RETREG3, REV1, RFC5, RFLNA, RFTN1, RFX7, RGCC, RGPD2, RGS18, RGS3, RHOA, RHOC, RHOG, RHPN1, RINT1, RMI2, RNASE2, RNASEH1, RNASEH2B, RNASEH2C, RNF10, RNF113A, RNF121, RNF130, RNF141, RNF144B, RNF149, RNF150, RNF175, RNF32, ROR1, RPA3, RPL10, RPL10A, RPL11, RPL12, RPL13, RPL13A, RPL14, RPL18, RPL19, RPL21, RPL22, RPL22L1, RPL23, RPL23A, RPL24, RPL27A, RPL28, RPL29, RPL3, RPL30, RPL31, RPL34, RPL36, RPL36AL, RPL37, RPL37A, RPL38, RPL39, RPL4, RPL6, RPL8, RPL9, RPLP0, RPLP1, RPLP2, RPN2, RPP30, RPS11, RPS12, RPS13, RPS14, RPS15, RPS15A, RPS16, RPS19, RPS2, RPS20, RPS21, RPS23, RPS24, RPS27, RPS27A, RPS29, RPS3, RPS4Y1, RPS5, RPS6, RPS6KB1, RPS6KC1, RPS6KL1, RPS7, RPS8, RPSA, RPUSD1, RRAGC, RRP1B, RSL1D1, RTCA, RTL8A, RTN4, RTRAF, RTTN, RUFY2, RUNDC3B, RWDD2A, S100A10, S100A4, S100A6, S100A8, S100A9, S100P, S1PR4, SAMD1, SAMSN1, SARAF, SASH3, SBDS, SBK1, SC5D, SCAMP1, SCAMP5, SCAND1, SCAPER, SCCPDH, SCNN1D, SCP2, SCRN1, SCYL1, SDC4, SDCBP, SDCBP2, SDF4, SDHB, SEC13, SEC16A, SEC22C, SEC23B, SEC24A, SEC31A, SEC61B, SECTM1, SELENOI, SEMA3B, SEMA3E, SENP1, SENP2, SERBP1, SERINC3, SERPINB1, SESN1, SETD3, SEZ6L, SF3A3, SF3B2, SF3B6, SFPQ, SGCB, SGCD, SH2D2A, SH2D3C, SH3BGRL2, SH3BGRL3, SH3GLB1, SHARPIN, SHKBP1, SHOC1, SHPRH, SHROOM3, SIRPG, SKA3, SKAP2, SLA2, SLAMF7, SLC10A1, SLC12A2, SLC12A4, SLC15A4, SLC19A2, SLC20A2, SLC24A3, SLC25A10, SLC25A12, SLC25A20, SLC25A23, SLC25A24, SLC25A37, SLC25A38, SLC25A40, SLC26A7, SLC27A6, SLC30A8, SLC35D1, SLC35F5, SLC38A1, SLC39A13, SLC39A6, SLC45A1, SLC45A3, SLC4A1, SLC50A1, SLC5A6, SLC6A12, SLC9A8, SLF2, SLX4IP, SMAD5, SMAD7, SMAP2, SMARCC1, SMC6, SMS, SMTNL1, SMURF1, SNAPC4, SNRNP35, SNRPB2, SNRPD1, SNRPG, SNRPN, SNU13, SNUPN, SNX20, SNX9, SOBP, SOCS3, SOD1, SOD2, SORBS3, SORL1, SOX5, SPCS1, SPDYE3, SPECC1, SPEG, SPESP1, SPOCK2, SPPL2B, SPSB2, SPTLC2, SPX, SRC, SRD5A1, SREBF1, SRGN, SRM, SRSF11, SRSF7, SSR2, SSRP1, SSX2IP, ST13, ST14, ST3GAL4, ST6GAL1, ST6GALNAC3, STAMBPL1, STARD7, STARD8, STEAP1B, STK11, STK26, STOM, STRBP, STX11, STX18, STX4, STX8, STXBP4, STYXL1, SUCLG2, SUN2, SUSD3, SVEP1, SVIL, SWSAP1, SWT1, SYT11, SYT2, TAB3, TAF1, TAF12, TAF5, TAF7, TAFA5, TAGLN2, TALDO1, TASOR, TATDN3, TBC1D16, TBC1D4, TBC1D5, TBCA, TBCK, TBXA2R, TCAIM, TCEANC2, TCERG1, TCF7, TCF7L2, TCL1A, TCP1, TECPR2, TEPSIN, TERF1, TES, TESC, TESPA1, TEX10, TEX29, TFDP2, TFR2, TG, TGFBR3, TGOLN2, THBS4, THOC6, THYN1, TIGIT, TIMCC, TIMM23B, TIMM50, TJP2, TLDC2, TLE2, TLE3, TLE4, TLR1, TLR3, TMED3, TMED9, TMEM120A, TMEM129, TMEM134, TMEM154, TMEM156, TMEM185A, TMEM201, TMEM234, TMEM238, TMEM245, TMEM259, TMEM263, TMEM40, TMEM51, TMEM9B, TMIGD2, TMIGD3, TMSB4X, TMUB1, TNFAIP8, TNFRSF13B, TNFRSF13C, TNFSF8, TNNT3, TNS3, TOB2, TOMM7, TOMM70, TOR2A, TOX, TPGS1, TPM3, TPT1, TRABD2A, TRAF6, TRAM2, TREML2, TRERF1, TRIP10, TRMT10C, TRMT61B, TRPC3, TRUB1, TSC22D3, TSHZ2, TSLIG3A, TSPAN32, TSPAN9, TSR2, TSSK3, TST, TTBK2, TTC1, TTC13, TTC21A, TTC32, TTC39B, TTC39C, TTF2, TTLL4, TUB, TUBA1A, TUBB1, TUBB2A, TVP23B, TXNDC11, TXNIP, TXNL1, TXNRD1, TXNRD2, TYMP, TYW2, UBALD2, UBAP2L, UBASH3A, UBE2B, UBE2D1, UBE2D3, UBE2E3, UBE2G1, UBE2G2, UBE2L3, UBE2N, UBE3A, UBLCP1, UBTD1, UBXN11, UBXN6, UBXN7, UGP2, UGT8, ULK3, UMODL1, UPP1, UQCC2, UQCRB, UQCRH, URGCP, USP10, USP12, USP22, USP24, USP3, USP37, USP4, USP40, USP44, USPL1, UTP15, UTY, UVRAG, UXT, VASP, VDAC2, VEGFB, VIM, VIPR1, VIPR2, VKORC1L1, VMA21, VPS16, VPS25, VPS26A, VPS26B, VPS29, VPS36, VPS45, VSIG4, VXN, WARS2, WBP4, WDR3, WDR5B, WDR89, WIPF2, WNK2, WSCD1, WWP1, XPC, XPO4, XPO7, XRCC6, YPEL5, YWHAH, YWHAQ, ZBED5, ZBTB10, ZBTB14, ZBTB16, ZBTB20, ZBTB35, ZBTB38, ZBTB42, ZBTB49, ZC3H12B, ZC3H6, ZDHHC1, ZDHHC15, ZDHHC18, ZEB1, ZFAND6, ZFHX3, ZFP14, ZFP2, ZFP3, ZFP36L1, ZFP36L2, ZFP92, ZFPM1, ZFR2, ZFY, ZFYVE16, ZKSCAN8, ZMIZ2, ZNF107, ZNF117, ZNF14, ZNF142, ZNF148, ZNF155, ZNF185, ZNF263, ZNF264, ZNF266, ZNF268, ZNF274, ZNF276, ZNF28, ZNF324, ZNF33B, ZNF345, ZNF358, ZNF396, ZNF41, ZNF438, ZNF512B, ZNF518A, ZNF524, ZNF528, ZNF554, ZNF562, ZNF563, ZNF565, ZNF569, ZNF582, ZNF589, ZNF596, ZNF599, ZNF639, ZNF641, ZNF658, ZNF682, ZNF699, ZNF704, ZNF710, ZNF75A, ZNF773, ZNF782, ZNF793, ZNF83, ZNF84, ZNG1E, ZNRF3, ZP3, ZRANB1, ZSCAN25, ZSWIM4, ZXDA, ZZEF1, ZZZ3
